Paper: PMC13764377
Gene lists read by software from the paper's tables and supplementary files (Rummagene). Names were converted to human gene symbols, whatever the organism studied; row order is not kept.

Column: v1.xml-Table_1-DUB
Genes (21): JOSD2 OTUB1 OTUB2 PSMD14 UCHL3 USP10 USP13 USP14 USP17L2 USP19 USP20 USP28 USP29 USP3 USP35 USP4 USP43 USP46 USP5 USP54 USP7

Column: v1.xml-Table_1-Substrate
Genes (9): FKBP4 LDHA MYC PFKP PGK1 PKM PTBP1 PTEN SLC2A1
